Gene lists read by software from the paper's tables and supplementary files (Rummagene). Names were converted to human gene symbols, whatever the organism studied; row order is not kept.

Genes (14): CEP85L GRIA4 GRIN2A LRFN5 MAGI1 POU6F2 RBFOX1 RBMS1 RBMS3 RBPMS TRHDE TUBB3 ZFHX3 ZMAT4
Column: 40246_2025_Article_738.nxml-Table_2-Gene; 40246_2025_Article_738.nxml-Table_3-Gene

Paper: PMC11934579
